Paper: PMC7415402
Source: Rummagene, which extracts columns of genes from supplementary tables. Genes are given as human symbols even where the study used another organism, and not in the table's order.

Column: oncotarget-11-2995-s003.xlsx-Supplemental_Table_3-Gene_Symbol
Genes (852): JUP, TPP2, THY1, RAB11B, IQGAP1, EIF5B, CAPRIN1, ECHS1, VDAC1, RPL5, ATP1A3, LAMC1, KRT10, STX4, UCHL1, NID1, NUCB1, PABPC3, MYH11, LDHB, CAPZA1, STOM, CNP, CANX, EIF5A2, TLN1, RPLP0, NCAM2, EIF4B, MPZL1, TES, UPF1, EIF5A, COL6A1, PTGFRN, MYL12B, DLAT, ISG15, DYNC1H1, DLG1, LONP1, DNAJC10, WARS1, CORO1A, RPL18A, HSPA4, CLTCL1, HNRNPH1, H1-2, AMER2, HLA-A, RPSA, KRT2, AP1B1, CLIC4, SNX18, EPB41, TMCO1, FAT4, AP2B1, RPL12, RUVBL2, PSAT1, IGSF3, SBSN, RPN1, PTPRD, CYB5R3, MRPL41, TMPO, ENAH, HLA-C, PFAS, ATP2A2, EVA1B, HNRNPF, RPL32, EZR, TUBB2A, CAND1, YWHAE, XRCC5, ENO1, CAV1, STAT1, RPS28, ACTA2, NGFR, RACK1, LIN7A, RAN, HNRNPD, NAP1L1, G6PD, CNPY2, KDSR, LGALS3BP, OLA1, NAP1L4, H2BC5, H3-3B, RAP1A, TF, RPL38, PCBP1, KIF5C, RUVBL1, IARS1, COPS6, ALCAM, CNN3, SHMT2, ATP1A1, RPS8, DCTN2, RPL8, SLC3A2, DSP, PLS1, TMED4, ATP6V0D1, PDCD6, ACTR1A, PPP2R1A, DBN1, IMMT, HSPE1-MOB4, TPM1, ASS1, ILK, VARS1, FLNB, MDH1, HSD17B2, ADGRE5, HSPA5, RPL30, KRT14, MYO10, STK26, HADH, SYNCRIP, RRAS2, DENR, SND1, RPL21, HUWE1, PSMC2, VASP, PPIA, RPS27A, ABCD3, CDC42, CNN2, CKB, RPS11, MTCH2, PSMD14, CD81, SLC38A2, RPL28, DHX9, SLC39A6, PRMT5, DLG2, NRAS, ANXA11, RPS4Y1, B2M, TAGLN2, SLC44A1, AGRN, ERP44, NDUFA5, ACTA1, PAICS, UGDH, EPHB4, NPM1, ATP1A4, PLIN3, GNAI2, MVP, PSMA6, FABP5, ANXA6, GCN1, RPS7, ACAT1, GAPDH, CCT5, NUDC, ARHGDIB, SNAP23, PCBP2, PSMA4, GNA11, PTK7, PSMB1, CCT8, AKR1B1, SRP68, KRT79, TUBA1B, CYFIP1, CAPZB, TFRC, ITGAV, EPHA4, CLEC3B, TUBB4B, AKR7A2, PYCR1, PSMC5, FLG2, LMAN2, CLIC1, AIMP2, ST13, ATP1A2, HSD17B4, NAMPT, RAP1B, HDAC2, TTYH3, RPL27, BAG2, PELP1, FTL, DNAJA1, CLTC, RHOG, VTN, BANF1, RAB1B, RPS13, RAP2B, DYNC1I2, RPL15, RAB35, HNRNPK, NPY1R, TXNDC5, GC, ACLY, F2, COPG1, KRT77, TEX10, PSMD7, SSBP1, RNH1, USP5, BCAP31, WASF2, MYO1C, PSME2, YBX1, ESYT1, CCT7, SRI, RPL4, SORD, CTNNA1, HNRNPH2, COPA, ITGA1, PABPC1, SIRPB1, RHOA, PLEC, MYH9, PSMD13, ATP2B3, PSMC4, SPCS2, ACTBL2, ATP2A1, TMEM165, EIF4A2, TNC, PGAM1, POTEE, LRATD2, FLOT1, GNAL, CSNK2A1, RPL35A, RHEB, ANXA2, SLC29A1, RPS2, EIF2S1, EGFL7, FKBP4, DNM2, C4A, ITGB3, CD99, TUBAL3, MYO1D, ANXA1, MACROH2A2, GNB2, ACTN4, NARS1, PSMD12, SNAP25, HSPA2, VIM, KIF5A, PPP1CC, EIF2S3, COPG2, RPLP2, SLC25A31, CSNK2A3, PRDX6, PSMA7, GNAQ, FERMT2, CASK, RPS3A, TUBB, PHGDH, ANXA7, UGGT1, SPTAN1, CKAP4, RPS6, BTBD17, AARS1, VAPA, CPNE3, CS, NONO, COL21A1, TPM3, PGAM5, NME1, RAC1, CCT3, RALA, KRT16, DSG1, SUPT16H, MAPRE1, SOD1, TRAP1, NPTN, MT1G, GRK5, USP14, TRIM25, GJA1, SYNPR, ANP32E, PPP1CB, CES1, RAB5C, EIF3H, AHSG, F5, HNRNPC, RPL6, LGALS1, HSPA9, SERBP1, BASP1, IGF2R, HNRNPA1, AGPS, RPS12, RPL27A, DNAJA2, PHPT1, PRKAA2, KRT17, RPL10, HNRNPA2B1, PSMD3, PDIA4, CORO1B, STK24, PAFAH1B1, IPO5, AP3D1, PGRMC2, FAM171A2, GPI, EIF3F, VAT1, SLC25A3, PPP1R12A, PDIA6, TUBA1C, AKR1A1, NCLN, HSP90AA1, SLC1A4, MSN, PLS3, TMED10, H1-4, ACTR3, RCN1, LAMTOR1, HSPA4L, EPB41L2, KRT3, PRKCSH, HSPH1, CSNK2B, TPT1, GOT2, PLXNB2, COL1A2, GSN, STMN1, GFPT1, RPL7, TUBG1, TUBB2B, TUBB6, TSPAN4, HINT1, EPRS1, ICAM1, RPL10A, EIF3G, CSE1L, ARF6, EIF4G1, RPL13, MAPT, KRT75, ERO1A, RPLP1, DNM1L, PRKAR2A, ABCC1, VCP, TPM2, UBA1, ENPP1, YWHAG, ABCE1, SIRPA, PRKDC, VDAC2, ITGB2, CAPN2, GART, FCGRT, CFL1, PFKP, ESD, EIF3A, RPL22, YWHAZ, ATP2B2, DCTN1, EPHX1, PPIF, VAMP3, TBCA, SLC43A3, ANXA4, LCP1, PCBP3, CHORDC1, KRT5, RPS19, PKM, CRMP1, AHNAK, EDIL3, P4HA1, ATIC, MDH2, RPN2, EIF3B, HSP90B1, EIF3I, RAD23B, DDX5, DDX3Y, MTPN, GNAI1, TUBB4A, IPO4, RPL17, KIF5B, ATP4A, RRM1, PGK1, KRAS, EIF4A1, MACROH2A1, SERPINH1, SURF4, ERLIN1, HABP2, EEF1B2, TUBB1, PDLIM5, CRIP2, HSPD1, S100A10, RPL13A, ERLIN2, GLO1, PTPRF, VAMP2, RAB14, ENG, ACSL3, EHD1, CCT4, PPP3CA, DDX21, IMPDH2, CPNE1, GDI2, TCP1, VCL, PHOSPHO1, MTHFD1, HNRNPA1L2, CFL2, ATP2A3, EEF1A1, YWHAQ, HSP90AB1, TMED9, TUBA4A, IGF2BP1, PSMD2, RPS26, EFNB1, ARPC1B, CORO1C, TRIM28, ACTN1, NCKAP1, DDOST, CTNND1, PTPRS, ARHGDIA, TSPAN9, ARF3, IPO9, FH, DDB1, MFGE8, F11R, ANPEP, SERPINF1, CXADR, LAMA5, COL6A3, PFN1, ARPC3, CBR3, SLC25A5, MMP14, HSD17B10, TXNRD1, RPL18, RPL23, EFTUD2, ATP11C, CDK1, MYH10, FN1, RAB7A, HNRNPM, TUBA1A, SLC7A5, TPI1, PTPN13, PDCD6IP, PRDX1, EPHA2, ITM2A, POTEI, ENPEP, AK2, IGSF8, BSG, SCRIB, DARS1, IDH2, RHOC, PSMD11, HSPA1L, PHB1, EEF1D, C8B, ALDOA, DPP3, PSMC3, TMOD3, ERP29, HYOU1, GANAB, PARK7, PARP1, AP2A2, DDAH2, WDR1, PPA1, YARS1, MT-CO2, NCSTN, CSRP1, PSMC6, HADHA, LRPPRC, TLN2, TOMM40, OLFML3, FSCN1, LLGL1, H2BC13, RPS24, H2BC3, ACTR1B, MDK, STIP1, TIGAR, GLG1, SFPQ, DYNLL1, FASN, RPS5, EIF2S3B, UQCRC1, YES1, EEF1G, RPL7A, PRKAA1, RPL36AL, CACNA2D1, RTN3, PGRMC1, CALR, SLC5A6, TMEM43, PRDX4, MYL6, H2AC21, GALNT2, LDHA, ACTG1, DDX1, NUCLEOLIN, C1QBP, POTEF, SLC34A2, RAB1A, JAM3, SNRPD3, TNFRSF10B, EDC4, LSAMP, SCCPDH, CLGN, PGD, LARS1, POTEJ, AHCY, FLNC, LASP1, ACTN2, RALB, LETM1, P4HB, CAP1, EIF2B2, THBS1, HRNR, SLC23A2, ACTR2, TUBB8, HSPB1, ROBO2, CAPG, PEF1, PEBP1, NUDT5, NIBAN1, SDCBP, PGK2, H2BC1, HNRNPL, PSME1, HSPA8, H1-6, PPP2R1B, UBR4, CTNNB1, RP2, JAK1, KPNB1, EIF6, CAPNS1, RAB10, GMPS, SCAMP3, GLIPR2, ALDOC, PPIB, MLEC, RPS10-NUDT3, RDX, PSAP, EPHB3, RPS18, RPL36A, CCT2, TUFM, HACD3, HSPG2, ABHD6, APRT, YBX3, H1-1, GDF6, PTGES3, ADAMTS4, CDC37, TOP1, GDI1, PALM3, TPM4, PPP3CB, C3, ACTB, MT1X, PA2G4, RSU1, TKT, MARCKS, ATP2B4, ALDH1A1, PPP2CA, RARS1, RPL14, GNAS, H1-3, GMFB, LMAN1, ADAM10, DPYSL2, RPS16, TUBB3, PRKCA, HLA-B, MARCKSL1, RPS4X, PRDX2, ENO3, TOMM70, RPS23, SRP72, RANBP1, L1CAM, IPO7, HSPE1, GNB1, AP2A1, RPL3, XRCC6, C9, ASNS, ITGB1, RPL9, S100A11, STRAP, COX5A, MCTS1, SLC25A22, PABPC4, PLG, ATP5F1B, STOML2, PRKCB, GNAI3, ATP1B3, EEF2, FTH1, ENO2, PSMD1, RPS14, SLC25A6, CBR1, UBA52, M6PR, CALU, H1-5, FLNA, ANO6, SLC25A4, PDIA3, UQCRC2, RPL24, H2AX, RAB2A, SLC1A5, CAD, ATP5F1A, DIP2B, KIRREL1, DDX3X, FERMT3, EIF3L, RCN2, PPP1CA, EEF1A2, ATP2B1, POR, SDHA, MRPL1, GNA14, RTCB, SLC16A1, ITGA5, CD59, GNB4, NME2, TUBA8, MATR3, EDC3, HNRNPU, CSNK2A2, RPS3, ATXN10, ATP6V1A, ADGRG2, KRT6C, ARF5, NAPA, BUB3, MAP4K4, SNRNP200, PHB2, GPC2, DLD, CCT6A, YWHAB, KRT1

Column: oncotarget-11-2995-s004.xlsx-EWS-FLI1_Type_1_vs_Type_2-Gene_Symbol; oncotarget-11-2995-s004.xlsx-EWS-FLI1_Type_1_vs_Type_3-Gene_Symbol; oncotarget-11-2995-s004.xlsx-EWS-FLI1_Type_2_vs_Type_3-Gene_Symbol; oncotarget-11-2995-s004.xlsx-EWS-FLI1_vs_EWS-ERG-Gene_Symbol
Genes (854): C4A, EEF1D, HNRNPL, TRIM25, PALM3, MYO10, CLTC, AKR1A1, PTGES3, CAPG, TNFRSF10B, RALA, RPL15, CSNK2B, VCL, ATP2B4, SLC7A5, C8B, DLG2, TUBB, TMEM43, CDC42, CALR, PPIA, YWHAG, HADH, APRT, SCCPDH, ILK, RACK1, ANXA6, MYH10, RTCB, SLC39A6, GOT2, PSMA4, PABPC1, SLC38A2, HNRNPA2B1, DBN1, ENG, ANPEP, PCBP2, ERP44, AHNAK, CSNK2A1, RPL14, ATP1A1, KRT16, RPS2, COPA, SURF4, MT-CO2, EPHB3, EIF4G1, DCTN1, ACTN1, DNM1L, AP1B1, H1-6, PSMD3, HSPA4, DYNC1I2, KRT1, FSCN1, LASP1, BASP1, VAMP3, AKR1B1, STRAP, HSPA4L, ITGB2, LONP1, PRMT5, PRKAR2A, UGDH, ATP2B3, PGAM5, KRT79, PPP1R12A, PGK2, LIN7A, RPL5, ALDOA, CCT2, RAB5C, CLIC1, ABHD6, SLC16A1, CRIP2, TMED4, PABPC4, ARF5, RRAS2, DYNLL1, BUB3, EIF6, KRT5, FH, EIF3F, RPL18A, NPM1, EIF2S3B, THBS1, PRKAA1, TEX10, HNRNPH2, FASN, PLS3, TUBB8, ACTA2, SLC44A1, GPI, GNB2, TUBAL3, PPIB, PTK7, SFPQ, PSMC4, JUP, KRT14, VARS1, RARS1, PTPRD, CORO1B, DDX3X, CCT4, SBSN, HSP90AA1, EIF3L, EFTUD2, ENPP1, SLC1A4, TPM4, YWHAQ, BCAP31, ANXA7, CES1, ATP2A2, KDSR, JAK1, ATP2A1, LDHB, GLO1, HNRNPA1L2, ITGB1, HNRNPK, MYH11, COL6A1, ISG15, RPL7A, ECHS1, RPS7, H2AC21, DNAJA1, RPL36AL, CS, ROBO2, TOMM70, TMED9, NPY1R, GRK5, MAPT, DSP, EIF3G, GNA14, RPS27A, DYNC1H1, CD81, H2AX, TUFM, CASK, HNRNPM, ATP4A, PHOSPHO1, MYL6, GDI1, ATP1A4, KRT75, ERP29, YBX3, ACTA1, SLC25A4, TUBB6, CNPY2, ENAH, DNAJA2, SLC34A2, RPS19, ANO6, TUBA1A, POR, NAMPT, MMP14, SLC1A5, CAPZA1, F2, TRIM28, IMPDH2, RPS13, DNM2, G6PD, FABP5, CHORDC1, MARCKS, MARCKSL1, ICAM1, HABP2, BANF1, SERPINF1, HSD17B4, PPIF, SRI, COX5A, DSG1, MYL12B, ESD, IARS1, HSPA1L, PCBP3, H3-3B, RPL35A, TUBB4A, EEF2, PEF1, KIF5B, ANXA1, SLC25A6, H1-3, TUBG1, NID1, RPL27, HLA-C, TMEM165, PLIN3, PDIA3, SLC23A2, POTEJ, TBCA, RCN2, FLNA, SEPTIN7, CAPZB, CAD, EPHB4, HNRNPC, YES1, STK26, PRDX4, ACSL3, GC, AP2B1, SLC25A3, M6PR, SCAMP3, PPP2R1B, RPN1, GNB4, PABPC3, PYCR1, CAV1, SRP72, PDIA4, GNAI1, ATP6V0D1, NDUFA5, RNH1, RTN3, MVP, CDK1, EPHA4, IGF2BP1, IPO4, PGK1, GNAS, LGALS3BP, EIF4A1, PPA1, HSPA8, RPS5, PSMB1, SSBP1, RPL38, HADHA, PDLIM5, MRPL41, RPS6, C9, F5, IDH2, NRAS, EIF3I, CORO1C, PPP1CB, IQGAP1, TUBA1C, FLOT1, NGFR, HSPG2, EEF1A1, GART, HNRNPA1, SORD, ABCE1, SLC43A3, PARK7, ITGB3, DPYSL2, CFL2, ERO1A, RAB7A, TXNRD1, TUBB4B, COL6A3, MACROH2A1, DNAJC10, HNRNPU, DDX21, RPL28, CLTCL1, HSPH1, HACD3, LAMC1, SLC25A22, BAG2, IMMT, XRCC6, RUVBL2, RAB11B, UBA1, USP14, ENPEP, NME2, EIF2S3, KRT17, AHCY, ADGRG2, EPB41, DLG1, NCKAP1, RRM1, ATP2B2, ARF6, TUBB3, STMN1, PSME2, PRKCB, RPL13, H2BC5, SLC25A5, H2BC1, LDHA, SPTAN1, HSD17B2, GNAQ, LAMA5, DLAT, RAN, C1QBP, PLG, HUWE1, DLD, CDC37, RPS26, PRDX1, DCTN2, MYH9, AP3D1, CPNE3, STIP1, YWHAZ, PSMC2, ADGRE5, EIF4A2, RPS10-NUDT3, PSAP, RPS4X, TMED10, VAT1, EDIL3, CORO1A, PSMC3, RPL8, ATP2A3, STX4, ANXA11, SRP68, PAFAH1B1, EIF4B, NCSTN, ERLIN2, DPP3, PARP1, PPP1CC, ACTR1A, TUBA8, CFL1, PSMA7, ITM2A, ESYT1, HYOU1, TPM2, KIF5C, RPL18, ACTN4, RPL32, RPS16, ATP1A2, JAM3, RPL10A, ACTR3, SNAP23, IPO5, EIF5A2, GAPDH, FAT4, RPS11, MT1X, CLGN, VDAC1, ARHGDIB, PRDX2, ANXA4, PSMD1, RPLP0, PSAT1, ATP1A3, TSPAN9, CTNND1, TIGAR, MPZL1, CD59, PPP2CA, MDH1, FCGRT, VAPA, LSAMP, FERMT2, TKT, GMPS, RANBP1, GJA1, CAPNS1, HRNR, RDX, ATP2B1, ANP32E, LRATD2, IGF2R, TPM3, SNRNP200, RALB, RAP1A, NPTN, EVA1B, NARS1, LMAN1, GLG1, TSPAN4, SLC25A31, PCBP1, FLNB, POTEF, ABCD3, PGRMC2, LARS1, CSNK2A2, L1CAM, ALDOC, ITGA1, RPL21, HLA-B, ACTG1, RPL30, TMOD3, KRT77, TUBA4A, NCAM2, HSPA2, KIF5A, GNAL, CKB, CAPN2, NUDC, AIMP2, PGD, EHD1, COPS6, H1-5, SLC3A2, ASNS, RAB1A, HNRNPF, RUVBL1, SYNCRIP, UPF1, RAB35, PSMC6, HSPB1, HSPE1, ENO2, DDX1, F11R, GNAI2, RPL22, PAICS, LMAN2, STOML2, CCT3, AARS1, ITGA5, UQCRC1, AKR7A2, MAPRE1, CNP, EIF5A, TCP1, EPB41L2, ATP6V1A, CCT8, PHGDH, EIF2S1, GSN, MYO1C, VDAC2, MT1G, RPSA, CPNE1, PPP2R1A, CANX, KRT3, VIM, GNA11, ABCC1, MDH2, KPNB1, THY1, HSPA5, ATP1B3, TUBB2B, DHX9, GNB1, MFGE8, CTNNA1, RPL3, HSP90B1, TPI1, PDIA6, FKBP4, PPP1CA, RAB1B, RPL17, RPL36A, RPS8, AK2, POTEE, CTNNB1, TRAP1, GNAI3, SLC29A1, MTPN, ARHGDIA, NCLN, PSMD14, BTBD17, SIRPB1, PHPT1, TLN1, ALCAM, PHB1, KRT6C, MDK, TOMM40, KIRREL1, ATP5F1A, H1-1, ARPC3, C3, NAP1L1, ADAMTS4, ST13, GANAB, IPO7, STOM, PFKP, RPS28, COL1A2, MATR3, PSMD13, PHB2, PSMD2, CAP1, RPS4Y1, MRPL1, FTL, RHOA, SNX18, ENO3, CLEC3B, PFAS, ASS1, HSPE1-MOB4, STAT1, LGALS1, OLA1, PEBP1, TPT1, UBR4, CKAP4, TNC, YBX1, RHEB, DDAH2, ACTN2, EPHX1, HLA-A, WARS1, HSPA9, RAC1, PPP3CA, LCP1, IPO9, HSP90AB1, PSMD7, DDOST, GLIPR2, CSE1L, AP2A2, DDX5, MTCH2, TAGLN2, NME1, KRT10, UBA52, TES, PGRMC1, EFNB1, CAND1, CBR3, NUDT5, HINT1, EIF3B, RPL12, SERBP1, RAP1B, UGGT1, PGAM1, HSPD1, TOP1, HNRNPH1, DENR, RPS24, ALDH1A1, PA2G4, NIBAN1, RHOG, ATIC, PSMC5, SERPINH1, TMCO1, FAM171A2, COL21A1, FN1, VAMP2, MLEC, IGSF3, ENO1, CCT6A, KRT2, GPC2, H2BC3, LETM1, RPS3A, SDHA, RAB2A, FERMT3, ATXN10, PRKAA2, DIP2B, ACLY, PTPN13, LLGL1, PSMD12, PSME1, SLC5A6, ACTR2, UQCRC2, PFN1, MAP4K4, GFPT1, TTYH3, SYNPR, MTHFD1, NAP1L4, RPL7, DDX3Y, PLS1, ANXA2, DARS1, PELP1, CCT5, CBR1, ITGAV, CXADR, PSMD11, ARF3, SEPTIN9, PRKCA, CCT7, WASF2, TLN2, B2M, PPP3CB, CSRP1, PTPRF, RPN2, YWHAE, EEF1G, POTEI, RPS12, RPS3, RP2, CALU, ATP5F1B, FLNC, RHOC, CRMP1, EPRS1, UCHL1, COPG2, EIF3A, EIF3H, S100A10, IGSF8, PRKCSH, MCTS1, TUBA1B, XRCC5, RPS18, SUPT16H, PLXNB2, EDC3, CD99, RPS14, RCN1, P4HB, NAPA, CYB5R3, TUBB1, SIRPA, TMPO, MYO1D, RPL9, TPM1, NONO, PDCD6IP, EGFL7, H2BC13, TPP2, SND1, ACTB, CACNA2D1, VCP, EDC4, AGRN, EIF5B, ACTBL2, CSNK2A3, RPL10, ADAM10, EPHA2, H1-2, CAPRIN1, OLFML3, USP5, SPCS2, ERLIN1, MACROH2A2, AMER2, RAB10, HDAC2, RSU1, EZR, RPS23, PRDX6, PDCD6, TF, SOD1, GALNT2, RPL6, SNRPD3, YWHAB, RPL24, EEF1A2, WDR1, PTPRS, KRAS, AGPS, TFRC, VASP, ARPC1B, GMFB, EEF1B2, CNN2, STK24, GCN1, RPL13A, DDB1, FTH1, RAB14, SCRIB, NUCB1, S100A11, CNN3, PSMA6, VTN, CYFIP1, TXNDC5, RAP2B, BSG, ATP11C, AP2A1, NUCLEOLIN, H1-4, SHMT2, LAMTOR1, RAD23B, P4HA1, ACTR1B, EIF2B2, RPLP2, RPL23, MSN, PKM, PTGFRN, PRKDC, YARS1, COPG1, CLIC4, GDI2, FLG2, LRPPRC, SDCBP, GDF6, SNAP25, PLEC, RPL4, TUBB2A, RPL27A, AHSG, HSD17B10, RPLP1, ACAT1, HNRNPD
